Gene lists read by software from the paper's tables and supplementary files (Rummagene). Names were converted to human gene symbols, whatever the organism studied; row order is not kept.

Genes (5): ACTB, ODC1, ARG2, SAT1, ASS1
Column: 12986_2023_737_MOESM1_ESM.docx-0-Gene
Caption: We extracted **1**  Additional file 1: Table S1. Primer sequences used for RT-PCR; Figure S1. (A) TIC (pos). (B) TIC (neg), TIC: total ion flow chromatogram; pos: positive; neg: negative

Paper: PMC10061785
